Gene lists read by software from the paper's tables and supplementary files (Rummagene). Names were converted to human gene symbols, whatever the organism studied; row order is not kept.

Genes (2371): PCK2 ZNF232 ID2 PSAP CR2 CDCA4 FANCC SLAMF1 N4BP2L1 MFSD2B SYPL1 FAM216A RAB5B LAP3 HEXD DCK HMGXB4 DGKH RAB30 ARRB2 BIRC5 PEA15 LTA MRPL37 HLA-DOA NAP1L5 CADM1 PPM1G WRAP53 TSPAN31 CDK2 CENPM FBXO44 TMSB4X CDCA7 EDEM3 TMEM198 EMP1 ASNS MAD2L1 TMEM59 ACSL1 SIK1 TMEM219 COL4A4 PMAIP1 STRIP2 HMMR SGO2 ACSF3 GNS PLCE1 CTSB DENND1B ULK1 BNIP3 POFUT4 ITGAM ANG EHD3 PSMD1 DISC1 SIX5 HOPX BCL7C C1orf35 CLIP2 SAV1 WDFY2 MAP4 PMEPA1 LTA4H AHSA1 CCND3 CRYBG1 IFI44 PRDX3 SYVN1 MIA3 PRR11 MNMIP1 TMEM97 POLE2 CNN2 ANP32B WDR54 SSR4 SLC35C1 TMEM140 AGRN KIF2C CDKN1B SELENOM MIXL1 POLR3G EIF6 DNMT1 OSBPL6 SLC47A1 MAP3K10 TRIP11 CHST2 BEND5 MSI2 HHEX HELLS ZNF425 KNOP1 PIK3CD PLCL2 ITFG1 PAWR GFI1 ENG SNRPB HDAC1 PKIG PPM1K ZMAT3 EMILIN2 MCM7 SP100 KATNAL1 KATNA1 IFI6 SPC25 NECAP2 PTDSS1 ABCA7 MARK1 FAM107B HSD17B8 ARPC4 IFIH1 DDX60L COQ10A MAP1B SERTAD1 TBC1D19 CEP78 PUM3 LONP1 KIF20B PDGFD SLC25A17 BEND4 B3GNT9 S100A10 LDHB CD80 CIITA HAGH IL4R MED13L JMJD7-PLA2G4B CSE1L AK2 TVP23C WDR62 CXCR4 CEND1 RUMY4 NGLY1 IL13RA1 BPHL IFT22 ZBED6 TRAP1 ZBTB22 CHPF2 LRR1 NUP93 CRYZ MAPK8IP3 SLC16A14 ATL1 RPN2 ST3GAL4 CFL2 ENAM NEU1 PHB2 RGCC SKA3 RNF125 SULT1A1 WDR45 DPP7 SYNE1 COPG2 MBTPS1 NHP2 ALG5 ZNF596 TMEM208 B3GALT4 DDN EXOSC2 PARP10 TACC1 MTCL2 RUMY1 HSPB1 MAK16 SNRPE ANXA3 MTFR2 BTN3A2 ZNF470 NABP2 FBXO45 SORBS3 NME1 KIF15 LSM4 SLC25A13 PGAM1 IMMP2L ZFYVE26 RNASE6 MCMBP FABP5 CENPF SACS FBXL8 NOD1 APBB1 HRAS RUVBL2 CPNE5 ZNF823 ISG20 ABCC2 CORO2A RENBP CORO1A SEL1L HDLBP HAAO RMI2 C12orf75 RAD1 IRF9 TMEM116 SPINT2 ACTR3C SCRN2 TTC17 OAF LOC122539214 TSPAN18 NUAK2 WHRN BAIAP2L1 CRYBB1 MON2 SMPD1 C3orf70 STK39 KLC4 EVI2A PNMA1 TPRG1 FBXO6 PCNA GOT2 AHCY AHR ARAP2 HES1 DGLUCY PPP2R1B MYRF KCTD21 SIPA1L3 RIMKLB TTC39C SZT2 ITGA2 AFG2A DNAAF5 HM13 NMRK1 P4HA2 NLE1 TESC CHRNA5 TUBB2B TMEM263 H2AX CSNK1E TWF2 FAM110A RNASEH2A NCR3 GLCCI1 CEP15 CCDC85C UTP25 LCK POGLUT2 MBD5 ANKLE1 OSBP2 PRKDC HSPA13 RASGRP4 TOPBP1 FAAP24 CCDC34 CTSZ ARSG CCR7 CENPI PEX11A PLAC8 TOR3A ACAA2 CENPE DRAM1 LRFN4 ZNF367 DOK1 HERPUD1 PDE3B GART KCNMA1 RANGAP1 OBI1 VPS36 APOL1 ZNF93 HABP4 PDK1 NBEAL2 SYNPO ANKRD12 ARL6 KIAA0319L DDIT3 DUT SNAPC1 RANBP1 SRGN SETD6 CCDC88A ZCCHC2 MYH9 VSIR BANF1 EPDR1 ADA2 SLC27A2 XPO1 BTN3A1 RECQL4 LIAS EGR2 PGAM5 TCIRG1 GSTCD CCT2 TSHR PNOC POLR2H UAP1 LOXL3 BRICD5 STK17A TMEM117 SLCO5A1 SLC15A2 C1QTNF6 SPAG1 SEC61B CELF2 SLF1 VDAC1 SLC4A8 EVI5 H4C8 TUBE1 SERF2 IPO11 AP1S1 WASHC3 WIPI1 TEP1 MIB2 RPIA ZFP69B ARL13B SUPT16H MSH2 CTH ANXA9 RPN1 RHOC TIMP2 DLG3 SEH1L ETV5 LRPPRC ICAM3 RRP9 IMPA2 P2RY11 SLC29A3 FYN KCNQ5 SPARC JUP EIF2AK2 GTF2IRD2 NOLC1 CDNF OGFOD3 PKM BOLA3 SGSM3 TSC1 MIDEAS CENPP BTG2 ZNF443 HASPIN CNP SLAMF7 TRAPPC6A GALNT14 TYMS FKBP11 EXT1 ACOXL NAAA LDLR PLK1 CLGN CPED1 FNBP1L BATF2 LZTFL1 CMTM3 TMEM237 KPNB1 TUBB2A YPEL5 HERC5 NXPE3 ATRAID CDCA5 PSEN2 CD22 IRF7 SAAL1 CORO1B UBA5 KIFC1 SPECC1 CASP10 SAR1B KIF14 GCLM SOCS1 MFSD11 TRAM1 OTUD1 SCART1 BACH1 DNAJC1 TMEM67 SHROOM3 HSDL1 L3MBTL3 RGS10 DEPDC1B SPC24 MRPS28 POLQ LIG1 KCTD12 ETS1 CIT SOD1 TEDC1 LY86 MEI1 ESYT1 FGD4 PDIA4 TSHZ2 APOL4 PERP SLC19A1 HLA-DMB PRIM1 TMEM231 LGALS9 POLE ADSS2 IZUMO4 CDH1 RAP1A MCL1 C18orf54 HOOK1 TAPBPL VCL RFWD3 P2RY6 GK TCTN2 ELL STPG1 MTSS1 PER2 ALDH1B1 FSCN1 DESI1 MOGS RALB TOP6BL CDK17 FANCI SEPTIN11 THOC3 SLC4A7 ERGIC1 RRM2 MAPKAPK3 LBH MCM6 CLCC1 STK26 RSAD2 DKC1 GTPBP1 DDOST TRIT1 ANP32E ZNF85 RAD54B ZBTB14 PINX1 TMEM184B PLK4 CAMK4 CFAP54 PEG10 BTN3A3 NOCT UMAD1 ZYX VAV2 TMEM129 TRIB1 ZNF226 TRAM2 FAM234B RPS2 GMDS XRCC3 MT1G OSTM1 SAMD9 SH3BGRL H2BC15 SNX9 KCNA2 ATG4A HPCAL1 NEB AGFG2 LMCD1 POLR1E PAICS PGRMC1 EIF4EBP1 SPATS2 IFI27 JMY SPSB1 BCAP29 PPIA DMXL2 NR1D2 ZNF70 GLUL TPGS2 GRPEL1 CCT6A LY9 EAF2 PTK2B ATOSA SUSD1 HSPD1 ZCCHC24 CCDC57 FASN INSR GNPTG DPCD SESN1 CALCOCO1 ESCO2 CTIF TP53 HLA-DRA CCND2 MAP4K3 L3HYPDH LRRK1 H6PD PAQR4 BACE2 AP3M2 PPFIA4 SFXN1 NECAP1 PRPS2 RFC2 SLC68A1 KCTD9 TIMM21 FKBP2 STIP1 PCED1B IL21R MAPK11 HMGB2 AURKA MT2A ISYNA1 ETV4 MYOF PIM2 FLNB GRPEL2 SWAP70 ULK4 RHBDF2 SLC25A24 IL4I1 RUBCN SKAP1 JCHAIN HEATR1 PACRGL PSIP1 SLC35F3 FANCA VPS37B ADORA2A IQCC PPP2R5B GALE EHD4 NCF2 PELI1 CYP1B1 BBS7 ST6GALNAC4 CACNB1 TG SNRPF JADE3 DHX58 IFITM1 ZNF30 RRP7A ANKRD10 IMPDH2 RPF2 MZB1 JAKMIP1 GLMP ARFGAP3 RPGR DDX39A DSE AAK1 HACD4 CALU CENPQ SHFL CREBRF DZANK1 SLC67A1 FDX1 PACSIN2 BATF3 FNTB ALG11 FCGR2B UBE2C SEMA7A TAF4B PPAN NAP1L1 OAS1 MXD4 ARPC1B SOX4 SCPEP1 NDC1 DTYMK RETREG1 GLO1 GOLGA5 PHLPP2 PDE7A PA2G4 N4BP3 GTF2A1 ATP12A DPP4 GPRIN1 DNA2 FAM171A1 QTMAN OXSR1 CABLES1 SDF2L1 SYNJ2 IFI35 TFR2 XYLB CHMP5 TBCC ATF5 TBC1D32 SSBP4 BHLHE41 FAM114A1 SYNGR3 ARL10 DENND2D HNRNPAB IDNK RNF215 ACSS2 CISH ALDOA DNAJC9 TAS1R3 PLK3 DNAJC10 DHX9 KCNAB1 RGS6 SESTD1 CDC7 PRMT3 GAB1 KLHL18 CD83 CSKMT MTBP MAPK12 TTC3 HEXA TIPIN ODF2 MMD SLC37A3 MECR ZNF439 HACE1 DTL CSGALNACT1 DEF8 LARGE1 KCNA3 PFAS PKP4 FNBP1 SSR3 GOLGA2 C17orf107 SLC29A1 WDFY1 MAP3K21 AKAP19 FAM111B BTBD6 POP1 WDR90 MYORG CLIP4 IRAK2 CCPG1 ACD CNKSR1 KLF10 NUP58 B9D1 STAT5A ANKRD13B RHEBL1 C9orf40 STAT2 GON7 H2BC5 DNAJC3 ZNF718 SETMAR TNK2 FCER2 ATP13A1 FAM81A ADCK2 CCDC138 NCAPD3 FLVCR1 LAMC1 NT5C3A FGFR1OP2 MARCHF8 PRR5L IRS1 IDH2 LCP2 LY6E DERL3 SEC24A GLRX5 ENTPD4 MRPL13 XRCC2 ACP2 ATAD3B KLF7 CENPO OAS3 EMG1 NCOA3 GNB3 KCNK6 RAD18 GUSB INHBE CKAP2L CDKL5 ZBTB42 IPO5 TMED4 NEK2 IFITM3 IFI27L1 PATL2 DYNC2I2 MEF2D DARS2 PPP1R3D SAE1 EIF5A2 OASL FUCA2 VAMP2 SNRPA TRIP13 HNRNPA1L2 ATRN PPP1R2 KLHDC7B NUF2 TANGO6 BYSL SPTBN5 TM9SF1 PRSS16 TNFRSF11A TKT SF3B3 IER5 TNFRSF10B MRC2 TIMM8A MBOAT2 TP53INP1 SMC2 ESD RALGPS2 ITGAX NBEA TUBA1B CIMAP1B DNAJB6 MGST1 PIR GPR68 ADAR FANCB CADPS2 FNDC3B TARS3 IRF8 MYEF2 GOSR2 GPN3 CCS NCMAP TLR7 NCAPD2 TMT1A CCDC186 MSRB1 PRKAR1B ATAD5 HELB NUGGC FAABTP CD82 IGF1 ATP6AP1 ZFHX3 SCML2 SAMHD1 FICD TTLL12 NSD2 ERN1 GOLGA3 RIPK1 SNRPD1 TBX21 NUP160 PDLIM7 KLF6 CITED2 GPI RFC4 TMED9 FUOM FAM117B RAPGEF2 ABCB4 SPIN2B LAX1 GNGT2 FBXO10 DNAJC4 TMEM106C SMAD3 BCL2L11 ATIC ANK2 EDEM2 CASP6 FBXO32 PPID NR2C2AP COL24A1 CRACR2B CTC1 HSPA9 CCDC159 UBN2 VLDLR SYBU NUCB2 NCAPH PPP1R14B HCN3 RUVBL1 PARP9 TOMM40 PDCD11 MET MELK SLC2A5 MACO1 ZNF850 PIGA SPCS3 TAF1D MTUS1 WDR76 ZNF726 TECPR2 TAGLN2 CYB5B RAN PTGER2 ICA1L CAPS BCAT1 IL10RA FRK DHCR24 UTP4 CAPG ADD2 USF1 SELENOS MYO1F PDGFRA ZNF860 CDIN1 MAN1A1 HERC6 PGP CSGALNACT2 RWDD2A DDR2 PLD3 THOC1 SPNS3 MCUB ABHD8 SLC12A6 CSRNP1 RTL6 NSF CKAP4 NOP14 UBL3 NOP56 SHMT1 YPEL3 ATAD2 NEIL3 TPST2 ESR1 RPL39L MARCHF6 RIOK1 SCNN1B DMC1 RPSA PPFIA3 AP2B1 TLR10 SKA1 SLC1A1 NFKB1 PBXIP1 PFKFB3 HMOX1 WFS1 PKMYT1 GEMIN4 GMPS LARS1 RARG KLHL24 CCDC152 POLR3K ZBTB4 TTK NDC80 SERTAD2 MAPKAPK2 CSF1 VSTM2L POLR2E DAD1 KIF24 BIN1 SNX22 SHISA5 BCS1L SRSF7 CCL17 RREB1 SYTL1 MMP25 CBX1 BID CNTLN MYB FOXM1 LMNB1 RGS9 CHIT1 USP13 EPHB1 BUB1B MAP4K4 CYTH4 VWA5A PDE4DIP MINDY1 DUS4L HAUS1 STMN1 XCR1 TECPR1 PIGT TCF19 CENPK ICAM2 RIPK3 ARHGAP10 DGAT2 TRAF1 HSPBP1 MRPL39 SLC43A3 PDK2 WDR12 JPT2 POLD2 CCL28 FBXO16 PRR5 MAN1A2 CCNB2 RUSC1 URB2 FNDC3A CDT1 CS DRAP1 RAB33A FUT7 LMF1 ZNF418 BMP6 H2AZ1 TNFSF8 CCT7 CCDC171 MVP CDC6 RIMS3 PTPN23 KCND1 DOP1B TTC27 ARSA ZSCAN18 H1-10 FAM162A MDH1 TNFRSF13C POLD3 AKAP13 OAS2 ACBD4 CLMN CD84 LCORL CHDH NPM1 SLCO4C1 BTN1A1 TMEM170B LTB4R MORN2 SPCS1 EEF1AKMT3 TXNDC5 PDCD5 PRELID2 CCL25 THNSL1 SLC44A1 GBP5 PIDD1 WDR81 PARM1 MBOAT1 CD27 TUBA1C HLA-E HMSD E2F8 RALGPS1 RTN4 WDR77 CCNB1 KIF11 TM9SF2 BZW2 SERPINB6 HCFC2 HSP90AB1 NAV1 PGM3 ADISSP HLA-B UBE2T CTPS1 DTD1 ARF4 LGALS3BP BSDC1 PRCP RASSF3 DERL1 RTTN CDCA8 MCM3 CCDC32 MVD MCM5 DCBLD1 PHF11 SMS SNTA1 NUP107 UNC13B DAPK1 MT1E CHAF1A XBP1 FBXW7 MCAM LRRCC1 VASH2 ADCY3 AMPD3 ERLEC1 KIF13B FLNA SLC7A1 RAD51 TRIM22 TNFRSF17 ENO2 CFAP418 TOGARAM1 ZC3H8 ZSWIM8 CDYL2 TXN XTBD1 ABCF2 LAT2 TNFAIP3 HBP1 SNRNP25 PPM1M HPDL COQ2 SAMD12 CCDC141 CBS FAM174A APOL2 SLC6A9 TRAIP AFF1 MX1 FCGRT EPHB6 ABCA1 UFM1 POU2AF1 KANK1 CHMP4C POLD1 GZMB ADAM28 DENND5B CD96 ACYP1 STC2 CBX3 EPM2A DTX3L STK38L FAM117A POC1A GABRR2 PKHD1L1 SAT1 CYP2U1 RNF183 SLC25A5 SLC35E2B LRRC40 ADCK1 CENPS HIVEP3 KIF5C IPCEF1 SPAG4 TBCB BANK1 SLC39A11 FAAH2 ZNF852 ADCY1 C2CD2 MSH6 WDR35 DAB2IP RACGAP1 AKT3 DLST SLC49A4 HARBI1 TFRC ERO1B SLC38A10 TFDP1 SURF1 BDH1 CD79A NFE2L3 MS4A1 PPP2R3B DEK CRYL1 AKAP9 CTSD STX5 PLPP5 DUSP4 SUV39H1 B4GALT5 TP63 ESPL1 MACROD2 MCM2 MAP2K5 BHLHA15 LRRFIP1 NOL3 PSAT1 NUP155 ZDHHC11 SERP1 BST2 RHOG FAM8A1 YIPF2 CDKN2D RAPGEF5 GIPR MEX3D SHMT2 BFSP2 MST1 LYAR NRM USP1 SEC24D MCTP2 ORMDL3 CDC123 SEMA4D SLC30A4 CENPW LY96 TMEM106B COLGALT1 STAT1 MRPL4 TMEM179B SLC35D2 TONSL KIF20A SEC62 SH2D2A ACER3 XRN1 HNRNPA1 SMOX TERT SPIB SDF4 BIVM FOXO3 GOT1 MGAT1 CAV1 CBX2 SCCPDH NUP205 MSC XRRA1 DCUN1D5 PGGHG RECQL FBXL17 MTHFD2 TOX2 VDAC3 IFI27L2 TTL ZNF121 GARS1 RBL1 ANGEL1 POLR1G USP39 ABCB9 NDUFV3 ST6GAL1 ERP44 TRAF4 NUDT15 GINS4 MCM10 ALYREF STIL ISG15 YEATS4 ZEB2 MBNL2 SGMS1 ENO1 HPSE ITM2B VASP NUDC AHRR NUSAP1 ANKDD1A ZNF354C ITM2A NUTF2 GINS3 TMC6 CTSS ABCD1 ITGB1BP1 PARVG MAN2B1 HSPA4L FASTKD4 CDK4 SRPK1 AASS YIPF1 TMEM175 BCL6 ZNF43 HTATIP2 REPS2 CMSS1 ARL1 RBM47 XRCC6 FCER1G PRDX4 IFITM2 SEC31A XIAP BLOC1S6 RGS14 LILRB1 MOB3C MED30 HOMER1 MANEA ARG2 CPEB4 CFAP20 GAR1 HDHD3 NUDT14 LMBRD1 DNAJC6 ATF3 TMEM106A TBC1D31 SNX10 MLKL CCDC86 ATP2A3 CUTA GLG1 TENT5C TPX2 ADAM22 LRP5 ARRDC3 CIB1 ACTG1 NREP NTRK2 LPAR6 C1GALT1C1 SH2B3 CD38 PDSS1 SYNE2 PLEKHG1 TLCD3A CTNNAL1 POU6F1 C1QBP IFT27 UNC93B1 DHODH NRGN DDIT4 HMGA1 TICRR HILPDA ERGIC2 TMEM258 IARS1 PROSER3 PPP1R9B FBL KIZ UBE2J1 FOXO3B MCC UTP20 HAUS4 ACADVL CYSLTR1 ASL SEL1L3 MX2 RRP15 DDX21 GTF2IRD2B AIMP2 CDH17 BCAS1 GPR155 SLC33A1 ATXN7L1 SPDL1 ESR2 CCNB1IP1 LMAN2 JARID2 RRM1 TRMT61A FANCD2 SLC37A4 SPIN2A AUNIP GRK4 LPGAT1 EPB41L2 IFIT5 FDXR ZNF841 CFAP36 P2RX1 GZMH CDK14 TRPS1 ITPK1 ARL6IP5 BZW1 SORBS2 LARP1B PSPH DTNBP1 SLAMF6 CD164 AP1S2 C17orf75 DCTPP1 IPO7 MRTO4 SLBP ATP6V0E2 NCAPG2 TNFRSF1B MAP3K20 SUV39H2 SIGLEC10 TK1 CHEK1 SPIRE1 TMEM131L PRIM2 REPIN1 TIGIT TRPM2 PIK3CG ABCA2 C5orf34 SELENOK CDK2AP1 TXNL4B SDC1 TNNI2 LTB ABCA5 TRAF3IP2 GRAMD2B MBD2 HLA-C KLF5 PFN1 SPHK1 MSL3 SPCS2 IL32 ST3GAL5 POLA1 COQ3 PARP14 UNG HMGCS1 EVI5L CCL22 SKP2 ADK ZNF563 HLA-F FARSB NUP85 NASP LRRN2 ALKBH2 ELL2 TLE3 MUC20 SIGLEC6 NEFH ACSS1 ITGB5 DSCC1 SWT1 SRGAP3 AURKB DEPP1 ASF1B CD99L2 RFX2 CEP41 N4BP1 B4GALT7 TPP1 LMO7 NEDD4 TIMM10 TXNDC15 SOCS2 RPS10 FBXW9 PFKFB2 UBE2G1 MPHOSPH6 MCOLN2 MAGED1 TNFSF10 JDP2 H2BC4 GINS1 ZHX2 SPAG5 EIF2B2 THTPA C1orf115 RBMX CDC25A CTSO TCEA2 MMS22L NPC2 NAT10 FAM161A LIMK2 THEM4 PC HSDL2 POLA2 SCIN SPATA13 CBLB SLC16A3 PRPF19 MRPL1 FCGR2A SEC14L1 LAMP2 RIN3 SGPP2 TAPBP EFHD2 KCNN3 MAK NAE1 CENPH CELSR3 DUSP5 ACTB OSBPL3 IFIT3 TNFRSF8 TTC22 CARD19 P4HA1 SERTAD3 CYB5R2 NCAPG ERC1 TPM4 BRIP1 RAD51AP1 CEACAM21 IGFLR1 MAML2 KSR1 FAH BATF GRAMD1C PLSCR1 SSPN MYL9 WDR4 PNPLA7 SMKR1 SLC75A1 KIF18B CTBS RNF103 SNTB1 CCNA2 RMI1 NAB2 SEPTIN8 NOL4L HK1 OS9 WDR1 ZWINT SIDT1 FIGNL1 CPPED1 TECTA KIAA0513 BCAS3 TIAM2 RAB40B YWHAH MPZ GSDME IDUA THAP2 SLC17A5 CYB561 ZNF92 ARMCX3 ATM DRC2 HPRT1 ATP8B4 SNX33 PFKFB4 RAD54L PRIMPOL GNG7 HADH PSTPIP1 MINAR1 SHQ1 B4GALT3 STEAP3 ZFP90 SLC37A1 ARFGEF2 YBX1 LRPAP1 IQGAP3 WDHD1 QPRT BCL2L1 GPC1 INPP4A MBP CNR2 CHORDC1 RAD9B TFEC CRY2 MIX23 FRZB ABCG1 C15orf61 DNM1L HNRNPC HNRNPA2B1 TMEM44 ZBED2 NDST1 EPSTI1 LCP1 SMIM14 OST4 CUL7 RCC1 ACAT2 XKR6 BRI3 FIS1 GAPDH EXOSC8 EZH2 PHF19 PRMT1 TXNDC11 TRIAP1 EXOC4 SESN3 HSPE1 FAM241A DIAPH3 ARL2 NQO1 GPX4 RIGI PITHD1 ZNF90 LDHA PSMG1 TMEM267 DQX1 DLGAP5 KLHL6 TRAF5 ZNF501 NCSTN PXMP2 ZBTB32 RTP4 TNFRSF14 KDELR2 KCNC3 MCEE C4B GMNN SRPRA CACYBP HROB CAP1 PCLAF TMEM150A KDELR1 EHMT1 TCP1 TESPA1 HHLA2 TCP11L2 ZNF77 STT3A GABARAP MTHFD1L EXOSC5 SLC29A2 CELSR1 UTP14C GOLGA8R NOP16 PFKP MCM4 COL9A2 ORC1 JSRP1 SGK3 MIMS1 HSPG2 HYAL3 CCT4 CEP55 TNS3 NPIPB15 CENPX HOMER3 LMAN1 FHIP2B KIF2A MRPL11 PGK1 TOE1 PTCD2 C4A EXO5 ZYG11A PAX5 PHACTR1 BRCA1 JUN TBCEL AK4 CHID1 PAQR8 PDIA5 DNAJB9 TYMP SSBP2 UBE2L6 SLC25A42 E2F7 ZNF275 WDFY4 DCLRE1B OPN3 CFAP20DC RCC2 TM6SF1 CCDC117 KCNN4 GSTM2 BLM RFXAP IFRD2 PNRC1 FANCE ATAD3A SQSTM1 GOLGA4 HEBP1 HLA-A CIP2A PM20D1 CD63 CSTF2 PYGB PLAAT4 C4orf46 MGAT2 CPOX MTHFR ARHGAP19 GMPPA OXCT1 BHLHE40 TREX1 NINJ1 MCM8 E2F1 ARHGAP11A MAGED2 MTMR2 CACNB4 ACSM3 YIPF6 LRRC20 HID1 NOD2 HAUS8 VAMP5 ARHGAP24 GGCT SLC6A6 HS2ST1 ZNF273 EXO1 MAGEH1 FBXL14 PWP2 RHBDD1 AFMID BMAL2 CNOT6L ZNF736 GM2A MIS18A GRN RIMKLA GALNT2 COCH HEXIM2 TRMT5 SMPD3 FBXO39 TFAM WDR3 TBC1D1 CDC20 CHST15 QPCT PKIA PRDM8 LILRB4 HSPA8 CEP89 USP18 MSANTD3 MND1 PBK RAB11FIP1 DNAJA4 GINS2 TCEANC SERPINB8 PHF5A CYBA PARP12 GAS6 CCT3 CFL1 PHB1 COMMD3 CACFD1 OSM FBXO41 EBP BAZ2B NAGLU B3GALNT1 VIM PHLPP1 KHDC1 SLC30A7 TMEM45A IL6ST HACD3 HK2 THOC5 MYDGF LRP11 IFT56 ZNF550 CCNE1 GMPR MYO1E CENPU GOLGA8Q RBBP8 CHAF1B EPHA4 KAT2B EEF1E1 MCU SLC45A4 DONSON RASSF6 FAR2 CCNA1 FCHSD2 SLC26A4 NAPA LAPTM4A GBE1 PTGER4 DOP1A ANKRD46 ZNRF2 C19orf38 PPM1L IL2RB CD1C SLC7A11 NUDT8 TTF2 TAGAP AICDA CPEB2 SFMBT2 CEP295NL ZWILCH HGF RILP GOLGB1 EIF2AK3 TPM3 FKBP4 MYH10 FAM3C MYO15B SUCO IGLL5 NLN TIMM50 UBE2S PPARA ATXN1 ZFYVE16 PCMTD1 TNF NLRP1 RAB3IP SEC11C SESN2 DORIP1 SIGMAR1 TTC38 THOP1 CBFA2T3 MXRA7 CKS1B NSMF KDM8 MOXD1 COTL1 CCDC180 L2HGDH LAMA5 HNRNPA1L3 PRICKLE1 TUBB4B TCOF1 ZNF714 ITSN1 GBP3 NPM3 KIF23 ZNF215 TET3 NAA15 IRAK1BP1 PLCD1 EIF4A3 E2F5 TJP2 IRF1 SLC20A1 BCAS4 PANK1 MVK ZNF519 C17orf58 BIRC2 B2M RFC3 TRIM69 SIL1 VMAC STAT4 SLC33A2 PIK3AP1 HDAC5 LSM11 ZFP36 MIPEP GCAT NOB1 NFKBID XRCC5 IFI44L VILL CHST12 EOGT TMEM201 MYLIP CLSPN UBA7 RILPL2 PLCXD1 SLC25A37 SERPINI1 TPI1 WNT5B PRDM15 OLA1 ITGA6 BCL11A AK9 ZNF607 TEDC2 TNFAIP2 ZNF75D AOC3 WDR43 GADD45A TACC3 CDCA7L FBH1 ARLN PGAM4 RAD51C PARP15 TCN2 RUMY2 DHRS9 POLR1F ABHD3 NAMPT SOCS3 PSMC3IP H2BC21 KIF18A TNIK OCEL1 HHAT SPRED1 RCBTB2 KLHL5 HMGN2 CISD1 CTSA TAF9B NIPSNAP3B CCNE2 TRIM5 DOK3 GDAP1 LAPTM5 TUBA1A SAT2 EFCAB11 CDC45 IL23A DUSP10 CLMB DUSP6 IFIT1 PUS7 DUSP2 PCYOX1L IFNAR2 THAP8 ANKS6 CENPL PLEKHM1 TSPYL5 DTX1 PPP1R3B LFNG SANBR ABHD14A ZNF681 TESK2 PASK GOLPH3L FAAH WHAMM RFC5 PLAAT2 ACYP2 STARD5 SETDB2 ZNF710 TRIB3 SMPDL3B PLEKHO1 CD70 TMEM134 CHML DMD TTC39B SOS1 SAMD9L FIRRM STK24 PPIH ALDH2 TTC21A HOOK2 RAB3D SVIL CHD1L ALOX5AP PCED1A SORD ASB2 MLLT3 CENPV TBC1D9 EME1 DIPK1A LMNB2 HAUS5 LRP8 RABAC1 HSPH1 ACTN1 UBE2F TUBB SLC12A3 PLEKHN1 EBNA1BP2 HAUS6 ERGIC3 S1PR1 NME7 DBP CHPF ZNF382 CCT5 XPO6 HAUS2 ZNF257 TRABD2A F8 SSRP1 SCAMP5 PIGX FKBP14 RSPH1 ZBP1 BICDL1 SYNM SPACA3 ZNF775 GBP1 MTAP ZNF793 TMEM71 BLNK PHF1 SCYL3 LPIN3 NUDT21 SLC9A7 CASP1 ASCC1 TMEM80 APEX1 TPD52 DHFR SPATA33 PPIB ACOT7 SCARB2 C1R RUFY4 MTHFD1 PAXIP1 PRRT3 CHST10 DCC LSM6 PTMA PDRG1 C16orf86 MYO1G HTR3A CMPK2 ITK HELZ2 PTPDC1 GOLGA8O TCAF2 VPS54 TRANK1 BRIX1 SP110 ULK2 ZBTB38 FSD1L SYT11 MLXIP FMNL3 CHODL BAG2 RASGRP2 FOXP4 RUNX1 STIMATE JPT1 TMEM39A KYNU ITM2C RPGRIP1L ZNF486 NCKIPSD DDB2 LAMP3 CCNF GPATCH4 BRPF3 HLA-G EVI2B OSBPL2 CKAP5 PINK1 SLC2A1 DIXDC1 HSP90AA1 ORC6 CERCAM SSB SNRNP40 XAF1 FUT8 KIF3C ZNF287 ANAPC1 NIP7 IL2RA ARL6IP6 SSR1 PLAGL1
Column: 41375_2021_1234_MOESM4_ESM.xlsx-list_of_genes-Unnamed_9
Caption: (adjusted p value ≤ 0.05, fold change ≥ 2) (Fig. 2C and Supplementary Table **S1**)  Supplementary Table S1

Paper: PMC8102200 (part 2 of 6)
